Source: Rummagene, which extracts columns of genes from supplementary tables. Genes are given as human symbols even where the study used another organism, and not in the table's order.

Genes (18): ACLY ADIPOR1 ANK2 ANO10 CDH23 CH25H CPNE6 CSNK2A1 FGFR1 GAP43 GAPDH MYO9B OTOF PURA RTN4R SRR TUBB3 UGT8
Column: evae225.nxml-Table_4-Gene

Paper: PMC11544316
